Paper: PMC8259117
Source: Rummagene, which extracts columns of genes from supplementary tables. Genes are given as human symbols even where the study used another organism, and not in the table's order.

Column: 12872_2021_2147_MOESM1_ESM.xlsx-TableS1-Table_S1_The_statistical_information_of_the_48_DEGs_obtained_in_microarray_dataset; 12872_2021_2147_MOESM1_ESM.xlsx-TableS2-Table_S2_The_statistical_information_of_the_48_DEGs_obtained_in_RNA-Seq_dataset
Caption: 0.05. Two sets of DEGs were identified for microarray dataset and RNA-Seq dataset (Fig. **1**)  Additional file 1. Table S1: The statistical information of the 48 DEGs obtained in microarray dataset. Table S2: The statistical information of the 48 DEGs obtained in RNA-Seq dataset. Table S3: Results of the three classifiers for both accuracy and f1-score when using different numbers of genes
Genes (48): ALOX5AP, APOLD1, C1R, CD14, CD209, CHST7, COL16A1, CTSC, EDNRA, F13A1, FCER1G, FCGR2A, GADD45A, GADD45B, GNA15, GRM1, HES6, IER3, IL18R1, IRX2, IVNS1ABP, JAK2, KLHL34, LDHA, MAFB, MAP3K8, MAP4, MARCO, MBP, MS4A6A, MS4A7, MYH6, NPPA, PDE4D, PKD1L2, PLEK, PLEKHF1, PROS1, RASD1, S100A10, SLC2A1, SLC9D1, THBS1, TIPARP, TMT1B, TPM3, TRAK2, ZBTB47
